Paper: PMC11398818
Gene lists read by software from the paper's tables and supplementary files (Rummagene). Names were converted to human gene symbols, whatever the organism studied; row order is not kept.

Column: medi-103-e38953.nxml-Table_2-Symbols
Genes (12): AKT1, MAPK1, MMP9, MAPK8, VEGFA, EGFR, HIF1A, MAPK3, TNF, PTGS2, ESR1, IL6
